Gene lists read by software from the paper's tables and supplementary files (Rummagene). Names were converted to human gene symbols, whatever the organism studied; row order is not kept.

Genes (24): ABCC1, SELL, MTR, TCN1, FGB, LPA, ADORA2B, VEGFA, AGT, INSR, CD36, GRK4, NFKB1, TNFRSF1A, PPARG, PLAT, PRKAA2, IGF1, PAX6, CRP, CBS, CFH, ACE, OGDHL
Column: v1.xml-Table_1-Unnamed_0; v1.xml-Table_1-Unnamed_2

Paper: PMC2752697
